Paper: PMC11576956
Source: Rummagene, which extracts columns of genes from supplementary tables. Genes are given as human symbols even where the study used another organism, and not in the table's order.

Column: 41467_2024_53419_MOESM4_ESM.xlsx-Figure_7-Unnamed_2
Genes (10): BCL2 ERBB2 PLK1 MCL1 MYC ANO9 CBLB RRM2 CSF1R PRKDC
